Paper: PMC11529284
Gene lists read by software from the paper's tables and supplementary files (Rummagene). Names were converted to human gene symbols, whatever the organism studied; row order is not kept.

Column: dddt-18-4839.nxml-Table_1-Name
Genes (5): ATP5F1B, EGFR, IFITM3, LDLR, LIPG
